Paper: PMC10579965
Gene lists read by software from the paper's tables and supplementary files (Rummagene). Names were converted to human gene symbols, whatever the organism studied; row order is not kept.

Column: mmc4.xlsx-Sheet1-Supplementary_Table_3_30_mRNAs_related_to_HNSCC_prognosis_were_identified_by_Univariate_Cox_analysis_from_the_262_radiosensitivity-associated_genes_P_0_05_HR_Hazard_Ratio
Caption: Supplementary data 4
Genes (30): ADAP2 BARX1 CCNB1 CCT5 CDC42EP4 CHORDC1 CKAP2L CLGN CSNK2A2 DSG2 EDARADD EXOSC1 GSTO1 ING4 KRT18 LAPTM4B MRPL33 MYB MYOF PGCKA1 PPIF PRSS12 RASGEF1B SELENBP1 SERINC2 TCEA3 TPPP3 TSPAN11 VSIG4 ZFAND2A

Column: mmc5.xlsx-Supplementary_Table_S3-Unnamed_1
Caption: Supplementary data 5
Genes (22): ADAP2 CCNB1 CCT5 CDC42EP4 CSNK2A2 DSG2 ING4 KRT18 LAPTM4B MRPL33 MYB MYOF PPIF PRSS12 RASGEF1B SELENBP1 SERINC2 TCEA3 TPPP3 TSPAN11 VSIG4 ZFAND2A

Column: mmc2.docx-0-Genes
Caption: Supplementary data 2
Genes (7): ING4 LAPTM4B MRPL33 RASGEF1B TCEA3 TPPP3 VSIG4
